Paper: PMC11914300
Gene lists read by software from the paper's tables and supplementary files (Rummagene). Names were converted to human gene symbols, whatever the organism studied; row order is not kept.

Column: 44318_2025_374_MOESM3_ESM.xlsx-A5SS-0_vs_PMA30_significant
Genes (37): KIFBP SPPL2A TM2D3 NOSIP NOP56 ODF2L CLCC1 FXYD5 TRAF4 LIG3 KCNAB2 FLNA CCDC57 ZGPAT CSPP1 TOP3A TUBG1 UBE3A GALE NPM1 CEP104 P4HB IRF3 ALKBH6 MYB PHKG2 PVR PHC2 TARBP2 ODF2 GNL3L RPL10A NNT PMPCA TMX1 ARIH2 ALG5

Column: 44318_2025_374_MOESM3_ESM.xlsx-A3SS-0_vs_PMA30_significant
Genes (47): SYTL1 KDM5D FOXRED1 ACTB CNN2 NUCLEOLIN PFN2 MYL6 RPL3 NSFL1C LBR ATIC RPS9 RUVBL2 PLEKHG2 EIF4A1 APTX SYNRG MZB1 CNTRL SURF4 SLC35A2 LRSAM1 CYP2R1 ADAM17 FIP1L1 DDX39A PTPN2 DMTF1 IPO4 PARVG TNFRSF1A RNF31 ACTG1 BBS2 IGF2R CFAP70 ELP1 CHD8 BPHL MYADM SNX14 ZNF692 HNRNPC SUN2 PRMT7 NPM1

Column: 44318_2025_374_MOESM3_ESM.xlsx-CE-0_vs_PMA30_significant
Genes (140): RFC2 POLE2 STRIP1 WDR59 XRCC3 FXR1 ZNF519 ACSS1 DMTF1 FAM221A VRK1 DROSHA TPM4 ITPR2 TMEM94 EHMT1 CAPZB TUBGCP2 ANKRD36 AK2 PKM RLF SEC14L2 BRD9 UBE3A APMAP CDIPT PEX6 CACYBP TOP3A UTY NUDT22 CERS2 MYB LEF1 GPHRB DENND4C NOTCH3 CEP104 TMBIM4 ABCD4 EDEM2 MSANTD3 ANKS3 NDUFA10 TCTN1 NOL6 DYRK1A USP8 ARMCX4 SFXN2 UBXN11 ABI2 GLE1 ADAM17 TSFM STAT6 NLRC5 EIF4A2 TAL1 VILL SPAG7 CUL7 FBXL4 MAZ PUM1 NCK2 MUTYH EIF4G1 PRPF38B NEMP1 TRIM65 IRF2 CLCN2 GIT1 ATP11A RNF123 NDUFV3 CBFB SFMBT2 RTTN ARPC2 RALY GGT1 PARL TET2 USP9X CEP295 METTL13 GMIP ATXN2 PDS5B BCHE CDC27 PREP LARP1 ARPP21 RHOH USP34 ATG9A LDAH SRRM1 TRAF4 TXNL4A ACBD4 HNRNPC TRIM3 TRA2A REL GIT2 POLR1E MAPKAPK5 RBM41 USP36 KDM5C AGFG2 CELSR3 ADAM9 ANXA11 TIMELESS NAB1 THADA MATCAP1 SMC2 NBAS GLUL PSME3IP1 DTL NDE1 SLC66A2 GINS1 EIF4E2 EEF1B2 EMSY MROH1 ACTR1A SREBF2 NAT10 SMURF2 TOP6BL

Column: 44318_2025_374_MOESM3_ESM.xlsx-RI-0_vs_PMA30_significant
Genes (271): RPL10A NPM1 SNX17 VLDLR MLF2 PPIG BSDC1 FANCG ACO2 DYNC1H1 USP11 VIM ZSWIM7 CAD MSL1 FANCL DDB1 SNRPB TNFRSF1A NFKB2 ADSL PCSK7 PABPC4 XAB2 DNMT1 HNRNPA2B1 RABGGTA EMD HSPD1 IKBKB HSPE1 RELA IMPDH2 PABPC1 SGTA SLC2A1 AP1G2 AHI1 ZNF248 GTPBP4 FIP1L1 SHMT2 LAS1L DDIT4 SBF1 RASGRP1 MKNK2 CEP290 WAC CCHCR1 SLC75A1 PLK3 LZTFL1 ILF2 NFKBIA METTL4 CEP43 RPL7A SGK1 MYL6B CASP3 TAP1 LIN37 PRMT5 RARS2 AKT2 LIMD2 PSMD8 IRF9 SIDT2 MED12 MTA2 ULK3 SPINT2 TRMT13 LAT MPDU1 CCDC82 UBE2D3 NIN CCDC78 ABHD11 FSAF1 FKBP2 CORO1A DDX3X DCAF7 GNB1 PTPRC CD3D RPL13 EGLN2 DDX1 MYL6 SUPT7L MFSD8 PHF8 HNRNPU PPP4C CLN3 SLC29A1 STARD3 GPATCH2L NRBP2 NEU1 DNHD1 NT5DC2 DCAF13 NSMF WDTC1 TMEM208 COG4 MVD SKIC3 POMGNT1 ZBED11 MYH9 CHD4 RNF123 TAPBP SLC25A3 EIF1 RASGRP2 LIMS2 PTMA EEF1A1 GLB1L3 HAGHL EXOSC2 TAF1 EIF3B DHPS CTSA WDR62 STX10 BAG6 IRF3 TMSB4X HSPA5 ACTG1 MAPKBP1 BTN3A3 SLC39A7 HYOU1 PSMD4 ZDHHC5 ARHGAP30 CHPF FBF1 TM7SF2 SOD2 FLNA HLA-A HOOK2 EIF4G2 PIGT PSMC5 ABCA7 P3H3 DUS4L-BCAP29 PHB2 TFRC DNAJB11 SMAD4 NFATC4 ADA CNTROB GTPBP2 SERAC1 COG2 ASIC3 WHR1 DDX39A NXF1 RPS13 ALG5 YIPF3 ATP1B1 FAHD2B PNP HSP90B1 TRO PMPCA PQBP1 IL2RG DGKA NAPRT YBX3 DHRS1 KAT8 ZNF276 RELB ACTB FANCA MKS1 EIF5A RFNG POLR3C EIF4A1 RNH1 PARN RIPOR1 RACK1 PRRC2A EIF3I RPL24 DDX5 ADAM17 CD55 RPL10 AKT1 P4HB ACD SELENOS MAN1B1 PLCD1 RELT ARAP1 ATP13A3 PLEKHA8 CTNNB1 HMBS NUCLEOLIN NOP2 COPS5 PHF12 ERCC5 ANKHD1-EIF4EBP3 FAM219B POLA2 TPM4 SLC12A4 MAP2K1 AARS1 TBCE DCTN2 DMPK RPL4 STAT1 ABCF3 PSMA1 ITPRID2 TAF1D CASP2 TRAF4 CDK4 PSMC4 GPS2 RUSC1 FERMT3 TPP2 CSDE1 ABHD16A PPIL3 PCYT2 STAT2 TMEM116 COPA EPG5 BBS2 MARS1 KIF5A ODF2L U2AF1L4 GNAS P2RX4 SLC2A3 TUBA1A JAK1 HLA-B KCNH2

Column: 44318_2025_374_MOESM4_ESM.xlsx-15min-Gene_names
Genes (550): MRPL2 TLK1 PLEKHA3 SUN2 SEC16A ARPC1B EXOC7 DCP1A TBC1D4 FAM91A1 DNMT1 SLC16A7 RPRD2 NEK9 NDE1 AVEN PCNP TRIP12 NIBAN2 ARK2N FHOD1 MAP7D1 PA2G4 TMEM115 MIS18BP1 PHACTR2 MTDH ADD1 GALNT8 MFF STT3B ZC3H11A CLCC1 ESYT1 CCDC88B CTDSPL2 ZC3H3 YJU2 PPP2R5A CLN6 RNF213 ITSN2 RPS7 TBC1D5 CABIN1 MARCKS PWP1 RABGEF1 RPS6KB1 MAST2 PIEZO1 MEPCE CIAPIN1 DENND4C RREB1 MIEF1 TNIP1 CABLES2 GIT1 PNN PLPP6 GAS2 BLTP1 ARHGEF18 NUMA1 ZMYM4 PPP1R37 SFT2D1 HUWE1 EHBP1 BRCA1 DHX36 SART1 TRAF2 ALDOA RPTOR HMGB2 RAP1GAP2 DBNL NAP1L4 CIC SSBP3 SKA3 ATF2 HSF1 NSD3 UBE2O ANAPC1 GBF1 MAPK1 ASPSCR1 MADD LENG1 PRRC2A RPP30 CLINT1 SAMD8 EIF4G1 ADNP FDXR DDX10 PEX14 CDC42BPA XPR1 TJP2 LARP1 PTPRC PEAK1 SH3BP5L ABR GOLGA5 CTIF RACGAP1 TOMM22 YBX2 EIF4G3 STMN1 NFIA NCBP1 RABEP1 MRTFB GTF3C1 MED1 STX10 OSBPL9 CCDC88A CLIP1 ZYX AMMECR1L U2AF1 KANSL3 SETD2 HAUS8 TFEB SH3PXD2A CRTC2 EIF4ENIF1 PDAP1 DNAJC2 CCDC6 JMJD1C RETREG3 SGTB THRAP3 ADD3 SNRPD2 FMNL1 CCDC71 LARP4B TDRD3 NUP188 URI1 PHF21A SHTN1 SPN SACS PML RAI1 PPP1R10 CTTN WAPL RPS6KA5 LCP1 TAF6 ZNF281 HDAC7 AP3D1 PHF6 POLG TICRR GYPC ZFYVE16 LIMK2 MYH10 RASA3 DEPDC1B GATAD2B FKBP15 DDX17 KDM3A ZNF22 MARCKSL1 ARHGEF2 PALM EML3 HDAC4 BRIP1 SAC3D1 SCYL2 DIDO1 SENP1 XRCC1 ARHGAP12 WDCP NAV1 LRRC47 PRCC UBXN7 IGF2R ATAD2 CHAF1A ZC3H7B SEC22B PIKFYVE ZNF148 APPL1 SLC19A1 KIF3A NFIX HNRNPC PELO ATP1A1 NUP50 ABI1 SASH3 EIF5B NUP214 CBFA2T3 RCSD1 ACIN1 ZMYM3 LPIN1 NCK1 CENPV SYNRG MAP4 TOM1 RPS6KA1 PLCG1 SIPA1L1 CLASP2 KNL1 HOMER3 HELZ RICTOR PCIF1 MAPRE2 CAMSAP3 THYN1 PRKD2 ARHGAP25 ZC3H7A FNBP1 DMXL1 STK10 ASCC2 ATRX OTUD4 SCRIB SASS6 USP32 KLC4 SPTBN1 SPEN RANBP2 AGFG1 MTSS2 SLC12A7 USP15 BCR PTPN1 LRCH4 ESPNL REPS1 NELFE NSUN2 ARHGAP45 PCM1 MAVS ANKRD50 SH3BP2 NUP153 DLG1 SH3KBP1 AMFR CNP ZBED4 POLR1F APBB2 TCF12 CCDC85C ARHGEF6 HCFC1 USP14 GTSE1 PIK3C2A PBK GYS1 KDM2B MIDN TRIM25 POC5 HSPA4 TTF2 ZNF318 VAMP3 MDC1 TRAPPC12 TBC1D9B JPT1 MTA1 CEP95 ABCC1 IRF2BPL CLASP1 CASKIN2 CTTNBP2NL ABLIM1 PEX19 MATR3 RAPGEF6 EMB TUBGCP3 PTK2 UFD1 VPS13D STRN4 CNOT12 BOD1L1 ARHGEF7 RALBP1 GCN1 EPB41L5 CHAMP1 THEMIS SPAG1 NDRG1 CHD1 GRSF1 GPATCH8 CDCA5 EIF4H IKZF1 NCKAP5L BCL9L KIF18B ADAR KIF2C PNKP GIGYF2 SRRM2 RPS6KA3 AKT1 CCAR2 HNRNPF BCL11B PARD3 RGCC JPH1 DSG2 ZFR CEP76 TEX264 DOCK7 GPKOW BUB1 MYCBP2 MCM3AP DENND1A GPBP1L1 MAP3K11 PALM2AKAP2 DYNC1LI1 SEMA4D EEF1B2 PAK4 ELK4 ZFC3H1 TSC22D4 EPN1 RIC1 ENSA SMARCC1 TRRAP DDX3Y CDC27 AKAP11 PRKCB RSRC2 TP53BP2 ZNF687 MKI67 SUGT1 MOB1A AKAP5 LIPE RIF1 MAP4K2 NCOR2 OSBPL11 NOB1 PALLD CEP131 SRSF11 MAP3K20 ZC3HAV1 POLR3C HPS4 VPS54 KMT2A NOP2 WDR62 TRPM7 PPP4R3A SFT2D2 RAB11FIP5 NUFIP2 DENND1B DDX20 CKAP5 MAP4K4 CC2D1A SORBS3 SHKBP1 WIPF1 BMP2K MAPK3 TSLIG2 CHAF1B TUT4 PATL1 PANK2 MAP1A PRPF38B STAU2 DPYSL2 SAMD4B ATAT1 KDM3B TASOR2 ZNF280C PCNT LRBA WBP11 BUD13 RAB3IP FOXP4 ZDHHC5 SNX17 ARAF NFKB1 HMGN1 EXOC4 ZNF609 ARHGEF12 WAC PLEKHM1 CAMK4 HLCS KLC1 APC STK3 ASF1A PRDM2 SYMPK ZDHHC20 USP24 LMO7 PIP5K1A OSBP TLK2 RBL1 SERBP1 AFTPH AKAP13 PRRC2C CD99 PPP6R1 SF3B2 AGAP2 TAF4 BCL7C CAMLG FMNL2 FUNDC2 WDR33 ATXN2L SLC20A1 TBC1D22A PHC1 METTL3 ASAP1 SLC4A2 LMTK2 SH2D3A KAT7 SPAG5 CHD6 CHEK1 PPP1R12C RAD23B BCL11A EIF4B TPD52 TCF3 PHF23 PLEKHA7 TOR1AIP2 PHF2 OR10C1 ARHGAP5 TBC1D10B NFATC4 TSC2 DDX3X STIM1 MTMR2 CD47 PTBP1 TP53BP1 GPHN FCHSD2 SLC16A1 CXCR4 ZNF408 TRIP10 RBM34 SELPLG LZTS1 DOCK2 ATF7 TOP2B RRP1B PPP1R12A BCL2L13 MEX3D AKNA POLR1G DEF6 CENPO SIK3 ERBIN MYO9B ADAM17 LARP7 CAAP1 TRIM28 RALGAPA1 MARK3 BAG3 RBM33 VAPA TMF1 EXOC1 ZFYVE26 TBC1D22B NUP98 RFX7 PLCB3 SLC4A7

Column: 44318_2025_374_MOESM4_ESM.xlsx-30min-Gene_names
Genes (697): TTK THOC2 SGTA PPP1R12C PIP5K1A TBC1D10B SIN3B SYTL1 RREB1 SKA3 PRKD2 SLC29A1 BRCA1 ETV3 CNOT4 CEP43 HDAC4 RAB3IL1 ZNF280C ZNF592 NAB2 BORCS6 GRSF1 APPL1 SASH3 MRPL2 PELO SH3BP2 PRRC2A RPS6KA1 ZNF22 GATAD2A BAZ1B EHBP1 SH3PXD2A SLC4A7 VIPAS39 TMX1 VPS13D PTBP1 ARHGEF2 HPS4 ADNP NHSL1 RPS7 RELL1 CRTC2 CHEK1 DYNC1I2 DDX59 HNRNPC MAP3K21 SLC4A2 EPB41L1 BRIP1 AVEN SIPA1L1 PPP1R10 MPZL1 PLPP6 ARHGAP39 RABEP1 EPHA3 PNKP CAPRIN2 EIF4G1 TMEM237 UFD1 ARHGAP4 ABR MME EPB41L2 VASP CHAF1B ZDHHC5 TSC22D4 CHTF8 OSBP MARCKS JPH1 LIMK2 RANBP2 GNB1 NFKB1 UBR4 MARK2 TBC1D5 MAP7D1 CCDC71 RAD23B SLC20A1 MICALL1 PLCB3 SASS6 TTF2 NUP153 SVIL TBC1D14 SUGT1 SHKBP1 STK4 PDAP1 DENND1A EVL CHTF18 TRAPPC12 MOB1A PYGO2 OTUD4 ZC3H7B ARHGEF26 HECTD4 YTHDF2 KIF20B CARMIL2 TUT4 TPD52 RB1CC1 DDX41 REPS1 FNBP1L ARK2N RSL1D1 CAMSAP1 DLG1 TMEM115 CRACD TOR1AIP2 KIF16B MARCKSL1 SORBS3 WDR44 NUP50 PAK4 ZNF148 PPP6R1 SLC16A10 KIF21A HUWE1 CEP95 TPR RPLP2 DNAJC2 NUFIP2 AHCTF1 THYN1 PSMC3 ESF1 MAVS KDM3B USP32 EHBP1L1 FLNA HIRA PCF11 TSC2 EPC1 SEMA4D WNK1 DDX20 CUEDC2 GYPC STMN1 HMGN1 PKN2 KLC1 KIF2C ADD2 POLR2A MTCL1 DEAF1 SAMD8 GCN1 SAMD4B ENSA GABPA ARHGEF7 SPINDOC CAD ARID2 SCRIB ZMYM3 CCDC88C GPN1 SETD2 ARHGEF12 ARAF SRRM2 RFLNA TNIP1 TMF1 PEX19 ATF7 IFT88 CDCA5 DSN1 RSF1 UTP20 ANAPC1 PABIR1 CNP RPTOR CNOT12 PWP1 PRPF38B RICTOR ATRX PCM1 ATAT1 TELO2 NCK1 WBP11 ZFR PBXIP1 PHACTR2 RASAL3 ARHGEF6 CEP131 POLQ NUMA1 TOP2B INCENP MYO9B RAPGEF6 MIDN ZBED4 STK10 RGCC MARK3 NOB1 DCP1B ADD3 BMP2K TASOR2 TP53BP1 PATL1 ZNF410 HOMER3 CABIN1 NCOR2 URI1 EEF1B2 HCFC1 PEX14 FOXP4 CC2D1B ASAP1 RALGAPA1 SRSF11 PCIF1 COG1 ACIN1 MPLKIP GTF3C1 PRDM2 JUND SEC16A U2SURP ARHGAP25 SLCO4A1 YBX3 PANK2 WAC KANSL3 SH3BP5L PSMB10 CEP350 MAPK3 POLA2 RNF168 PLEKHM1 ARPC1B MORC3 PFKFB3 RPRD2 RTN4 NEK4 TOM1 PARD3 CHD1 HSPA4 NFATC4 GAS2 SPAG1 GIT1 BCL11B SIT1 TBC1D9B NDRG1 PXN ZFYVE26 PCNP SYNE2 RPS3 DYNC1LI1 NUP188 ARHGAP5 GATAD2B CIAPIN1 AMMECR1L CAMK4 ZNF250 EML3 USP24 DHX36 ESYT2 GPATCH8 RCSD1 C19orf47 SH3KBP1 ZC3H11A LAIR1 TBC1D4 NDE1 ESYT1 GAPVD1 AMFR NCBP1 FNBP1 STK3 BCL11A BLTP1 LARP4B ARHGAP45 ZYX MAP4K4 ANKLE2 ATXN1L ARL6IP6 ELK1 AFDN RAN ARPP19 MTA1 ZC3H13 PCNT MAP1A IRF2BP2 WDCP TOPBP1 DDX17 ZMYM4 CENPO METTL3 KDM2B TCF3 NELFE PPP1R37 EIF4ENIF1 ZNF408 FHOD1 CRYBG3 HELZ MICAL1 HBS1L LCP1 MYBBP1A LMO7 NOC2L ZCCHC8 DOCK2 LRBA TBC1D1 APBB2 ALDOA YBX2 MYCBP2 CTDSPL2 BCL7C UBE2O TUBGCP3 TAOK3 GIGYF2 DENND4C RAB11FIP5 USP36 CD47 PIKFYVE TRPM7 ATAD2 ADD1 WDR62 SLC12A7 TP53BP2 RBM33 CC2D1A PIK3C2A LARP7 KIF4A FAM169A CXCR4 CIC STX10 NMT1 N4BP1 ERF MAST3 SCYL2 UCKL1 PTK2 ZFYVE16 TRPV2 IQGAP1 LZTS1 RIF1 TLE3 POLR1F ARHGAP12 NCKAP5L PEAK1 CCDC88A HNRNPK RAVER1 PHF23 ARHGAP27 PRR36 XRCC1 EPS15L1 ZC2HC1A TRIP10 VPS54 EIF4B IGF2R CARMIL1 DBNL YJU2 ASPSCR1 RPS20 KNL1 CLN6 HAUS8 GBF1 SACS GPHN POC5 KIF15 GPKOW NUCLEOLIN ISL2 RASA3 PDXDC1 PNN VGLL4 TBC1D22A AP3D1 SPTBN1 SELPLG SH2B2 ARHGEF18 TINF2 BORCS5 CENPV L3MBTL2 STRN4 RACGAP1 FMNL1 PBX2 AKAP5 RBM26 OSBPL11 UBA1 BRD8 NFRKB BTBD9 STAT1 TNRC18 EPB41 MPRIP CTTN DMXL1 PRKCB NIBAN2 ERBIN RPP30 CAAP1 PHF3 CASKIN2 CHD4 KLC4 KANSL1 PSMC5 TRRAP CLCC1 NUP98 SPN CBFA2T3 AKAP13 NUP214 CTIF ATF2 ELK4 MAP3K20 FANCD2 BCL9L CCDC88B MCM3AP TRIP12 SLX9 LCK RBM34 RNF8 NISCH BRAT1 PLEKHA3 ZSWIM8 EXOC4 PIEZO1 RAI1 PALM OR10C1 LRRC47 SPEN CUX1 CD99 AKAP11 CCDC6 CAMSAP3 ZC3H3 PTPN1 MSTO1 KIFC1 WIPF1 PARG PBK GOLGA5 MFF MED1 IKZF1 BOD1L1 MKI67 KAT7 HDAC7 POLG LMTK2 CEP192 EIF4H NFX1 CEP85 MCRS1 NOP2 RRP1B USP15 DEPDC1B NUP155 PPP1R18 KDM3A DDX3X ZC3HAV1 CEP76 SNRPD2 MAPK1 TSLIG2 RALBP1 FKBP15 MAP4 UCK1 LPIN1 PTPRC CHAF1A PDS5B DTX3L BCORL1 VAPA ZFC3H1 SIK3 NEK1 CCAR2 EPN1 C1orf35 UBR1 SPAG5 MAP4K2 JMJD1C SFT2D2 MTSS2 TPRN MEPCE SYNRG TAF6 CDC42BPA PPP1R12A CDK13 MINDY2 OSBPL9 SRRM1 PML H1-2 NFIA GTF2F1 NAP1L4 FERRY3 IRF2BPL ABI1 ZNF318 RBL1 GYS1 ATP1A1 AFTPH TRAF2 GAS7 ATXN2L EP400 USP10 MIEF1 DSG2 SOS1 ACACA SLC16A7 RIPK3 XPO1 AAK1 RB1 DCP1A SCML2 DDX3Y DOK1 WAPL PUF60 CLINT1 DOCK10 PHF6 RAD18 FOXD2 MGA SAC3D1 ARHGAP19 TBC1D10A PALM2AKAP2 TBC1D22B NIFK PPP2R5A TRIM25 ANKRD50 GPBP1L1 PA2G4 AGFG1 SNX17 PALLD FTSJ3 TDRD3 ASCC2 RFX7 FUNDC2 PRKAG2 ADAR TMPO BUB1 EXO1 DOCK7 NCOR1 LIMK1 MIS18BP1 TOB2 SUFU ZDHHC20 NFIX TEX264 PTPN2 TRIM28 SUPT20H MRTFB PPP2R5E EXOC7 STAU2 ABCC1 HMGB1 MTDH MDC1 RTN1 LARP1 TPX2 ZSCAN20 SRPK2 NHERF1 NUP88 WDR33 LIME1 NEK9 RNF213 CMTR1 TAF4 PHF2 C2CD2L SUN2 MAST2 AGAP2 TOMM22 JPT1 COPA BCLAF1 ZNF830 EPS15 CHAMP1 OSBPL8 GRAMD1A BAD ESPNL

Column: 44318_2025_374_MOESM4_ESM.xlsx-90min-Gene_names
Genes (552): RPS6KB1 CDC42BPA NUP98 WNK1 TUT4 NCK1 TBC1D22B GYPC ARHGEF6 MAP1A STK4 EHBP1 CENPV RAB3IP PCNT WDR33 OR10C1 TNIP1 RPRD2 TTC28 SASH3 ZC3HAV1 NAA30 OSBPL11 HMGB1 HLCS WAC EHBP1L1 USP47 TRAPPC12 ZNF281 CD83 NSD3 SPEN POLR1G ARHGAP19 LARP6 PSMD1 PPP6R1 SKA3 SIK3 ABCC1 ISL2 LARP1 PEX14 RREB1 WDR44 AP3D1 ARHGEF7 FDXR SPN PLPP6 FNBP4 EPS15 NUP50 STX10 DENND4C RELL1 PRKCB WDR62 NEK9 AVEN DNAJC2 TCEA1 TRIP10 SYTL1 LMTK2 AGAP2 PDCD4 SAMD8 CTDSPL2 KLC2 CNP RNF213 PA2G4 SORBS3 TFRC FOXP4 SH3BP5L BCL11A ARHGAP25 RASSF2 MYH10 YBX3 RPS7 BRAT1 KIF2C MOCS2 RANBP2 FCHSD2 SEC16A CENPF ARHGEF12 PAK4 SPRY2 EIF4G1 MPHOSPH9 TOMM22 FAM117B POLA2 REPS1 PCNP EPC1 USP15 SRPRA PRR36 CEP76 DOCK7 STK10 ARHGAP4 UFD1 KNL1 ZDHHC5 AFDN ARHGAP5 GNG2 PAICS NCBP1 TCF3 COG1 SLC16A7 NDRG1 BCR CHD4 AFTPH SLC16A10 CAMLG HSPA4 ADD1 TBC1D10B SMARCA4 MPRIP DVL3 TBC1D4 MTFR2 ESPNL GIT1 CNOT12 RPTOR TMEM237 PLEKHA7 ATXN1L ZC3H11A STK3 FLNB HBS1L KLF10 IGF2R RAD23B MRTFB ARHGAP1 EIF4H SYNRG BLTP1 PRKAG2 PIP5K1A NFIA JPT1 TOP2B BRWD3 CCNY MTA1 PLEKHM1 CTTN PIKFYVE PLEKHA3 MAP3K21 URI1 BUB1 EPB41L2 MKI67 STRN4 GBF1 SGTB GIGYF2 CARMIL2 ALDOA FMNL2 ARPP19 RIPK3 NEU3 MARK2 PPP1R10 KDM3B CEP95 VAMP3 SNRPD2 TOM1 RPLP2 MAP4 NFRKB RAN TSLIG2 TAF6 BEND3 TSC22D4 FLNA SH3BP2 CASKIN2 SHARPIN DIDO1 HNRNPH1 CTIF TSC2 NADK GNB1 NEK4 CC2D1A PTBP1 PALM2AKAP2 MAPK1 WASF2 ABI1 CEP131 CHTF8 TBC1D9B ARHGEF26 TBC1D5 ZNF22 OTUD4 BCL11B SHKBP1 NIFK ADD3 ATP1A1 PELO MAST2 LASP1 PRRC2A MFF DENND1A ZYX PPP2R5E TAF4 WBP11 NISCH SFT2D2 RSRC2 ARPC1B ZC3H3 BBX SUGT1 NCOR1 OSBPL9 TDRD3 RFX7 TP53BP1 EML3 ZNF318 USP24 LCK FUNDC2 VPS26B ERBIN RNASEH2B CDCA5 RICTOR APBB2 MICAL1 LMO7 STAU2 HUWE1 NCOR2 CKAP5 PHACTR2 TLE3 MORC3 VPS54 SCAF1 SPINDOC RASA3 TNIK RGCC ZMYM3 IQGAP1 PRRC2C AKAP11 FAM234A LRBA MTSS2 EXOC4 NHSL1 SCML2 TMEM131 ZFR GAPVD1 LARP4B SPAG1 POC5 LAT CIAPIN1 RAI1 DDX3X IRF2BPL PPP1R12A UBR4 RALGAPA1 NPM1 HDAC7 LCP1 EIF1 AGFG1 SIPA1L1 SPAG5 SCRIB RABGEF1 DYNC1LI1 FNBP1 CABLES2 NUMA1 USP32 C1orf35 TPRN NIBAN2 GPATCH8 TMX1 MYCBP2 NDE1 CABIN1 ADD2 SLC19A1 BCORL1 ATRX UBA1 TBC1D1 KDM2B PEX19 KIF4A ZFYVE26 COPA ANKRD12 YBX1 BUD13 NFIX TPR MCM3AP TBC1D10A CCDC6 SERBP1 POLR1F NUP153 EFHD2 UBR1 PALLD RALGPS2 EEF1B2 NOP2 BCL2L13 PCM1 ZC3H7B PTPN1 NUFIP2 KDM3A CHEK1 GAS2 ACIN1 SLC38A1 ENSA H3-4 SNX17 NUP214 WIPF1 ZDHHC20 ELK4 MYO9B LPIN1 FMNL1 CCDC71 ZFYVE16 MIDN ARFGEF1 DNMT3A CD47 EIF4B FANCD2 ETV3 EIF4G2 TRAF2 WIZ MKRN2 ANKLE2 SLC12A7 RFLNA DSG2 RBM7 KIF21B AMFR CC2D1B BMP2K UBE2O LRCH4 CHD1 SUPT20H APPL1 SH3PXD2A IKZF1 LARP4 EMB CENPO PRKCA NRBP1 MAVS ZC3H13 STMN1 ZNF280C BRD8 PEAK1 ARHGEF2 BOD1L1 AKAP13 DOCK2 ATXN2L CEP192 HPS4 CCDC88A MAP7D1 MAP4K4 EPB41 EXOSC10 PTPRC NUP188 BRCA1 VPS13D CAMSAP3 ARHGEF18 MADD CLINT1 SELPLG PDAP1 SACS CHAMP1 RSL1D1 EPS15L1 FHOD1 KLF12 LIME1 TOPBP1 PXN DLG1 PTK2 PARD3 BCL9L DDX20 ARFGEF2 RBM34 HTATSF1 H1-5 TRIM25 PBK TMPO DBNL STX12 PPP1R12C RPS6KA1 SLC4A7 PYGO2 CAP1 MOB1A ARHGAP12 SLCO4A1 AKAP5 SLC20A1 PHF3 ASPSCR1 PLCB3 PHF2 SAMSN1 MYC CCT2 NCAPG GOLGA5 NAB2 FAM91A1 TEX264 NEK1 RALBP1 LRRC47 PPP1R37 TPD52 PPP1R18 PWP1 SASS6 TTF2 PLCG1 EPB41L1 CXCR4 MAP4K2 MAPK3 DDX3Y HNRNPC ATAT1 DCUN1D4 CBX5 NOLC1 FOXD2 CAMK4 PHF20 MAP3K11 PDS5B ARAF XRCC1 TRIM28 ASAP1 CEP85 SETD2 NCKAP5L RPP30 TUBGCP3 ZFC3H1 CIC TMF1 SETX OSBP SLC4A2 RAB11FIP5 ESYT1 KLC1 RAB3IL1 WDCP MARCKSL1 SPTBN1 NOB1 JMJD1C USP10 SRRM2 PIK3C2A ASPM RCSD1 VAPA GEMIN8 CLN3 MARCKS STIM1 CD5 TBC1D22A MATR3 NRDC SEMA4D EIF4ENIF1 YBX2 VRK3 ERCC6L TMEM115 TRIP12 ARK2N HAUS8 SH3GL1 EPN1 GPN1 SRC KLC4 RASAL3

Column: 44318_2025_374_MOESM4_ESM.xlsx-transientP-Unnamed_24
Genes (19): MEPCE ARHGAP45 LARP1 U2AF1 RIF1 PRPF38B KDM2B PRDM2 KDM3A MDC1 IKZF1 MED1 AMMECR1L RRP1B DDX10 ZMYM4 HNRNPC METTL3 KDM3B
